Source: Rummagene, which extracts columns of genes from supplementary tables. Genes are given as human symbols even where the study used another organism, and not in the table's order.

Genes (5): ALK ROS1 JAK2 KRAS EGFR
Column: 11239_2025_Article_3154.nxml-Table_1-Gene_involved

Paper: PMC12740953
